Source: Rummagene, which extracts columns of genes from supplementary tables. Genes are given as human symbols even where the study used another organism, and not in the table's order.

Genes (5): NAV3 RUNX1T1 TTN WASHC4 ZMYM6
Column: v1.xml-Table_2-Gene

Paper: PMC4761303
